Paper: PMC13660405
Gene lists read by software from the paper's tables and supplementary files (Rummagene). Names were converted to human gene symbols, whatever the organism studied; row order is not kept.

Column: ol6c03682_si_001.pdf-12-C3
Genes (13): SUPT20H, CKLF, POLR3H, C7, C4A, C9, CD82, POLR3G, C6, POLR3F, C5, NUCLEOLIN, C12orf57

Column: ol6c03682_si_001.pdf-16-C7
Genes (7): C9, C12orf57, C6, C3, C7, C4A, C2

Column: ol6c03682_si_001.pdf-16-C1
Genes (6): C2, C5, C3, C4A, C12orf57, C6

Column: ol6c03682_si_001.pdf-17-C22
Genes (5): POLR3H, C9, NUCLEOLIN, C12orf57, SUPT20H

Column: ol6c03682_si_001.pdf-18-C5
Genes (5): C7, SUPT20H, NUCLEOLIN, C9, C12orf57

Column: ol6c03682_si_001.pdf-28-N2
Genes (8): C6, C2, C5, C3, C4A, C12orf57, C7, SUPT20H

Column: ol6c03682_si_001.pdf-28-C19; ol6c03682_si_001.pdf-76-C16
Genes (11): C12orf57, C2, C7, C9, POLR3G, C6, C5, C3, PLAC8, C4A, BBS9

Column: ol6c03682_si_001.pdf-29-N1; ol6c03682_si_001.pdf-72-N12
Genes (9): C7, SUPT20H, C12orf57, C4A, C9, C5, C3, C6, C2

Column: ol6c03682_si_001.pdf-29-C13
Genes (8): C3, C4A, C6, C9, C2, POLR3G, C7, C12orf57

Column: ol6c03682_si_001.pdf-33-C9
Genes (6): C9, PLAC8, C3, C7, C6, C5

Column: ol6c03682_si_001.pdf-39-O19
Genes (9): C6, C4A, C5, C12orf57, SUPT20H, C2, C3, C9, PLAC8

Column: ol6c03682_si_001.pdf-43-C2
Genes (8): C5, C2, C12orf57, C4A, SUPT20H, C3, C9, C6

Column: ol6c03682_si_001.pdf-43-C1
Genes (7): C3, C4A, C9, C2, C12orf57, C5, C6

Column: ol6c03682_si_001.pdf-43-C11
Genes (6): C12orf57, C9, C6, C4A, BBS9, C3

Column: ol6c03682_si_001.pdf-43-C22
Genes (6): CKLF, POLR3H, CD82, POLR3G, BBS9, NUCLEOLIN

Column: ol6c03682_si_001.pdf-53-N20
Genes (12): BBS9, C4A, SUPT20H, C2, POLR3H, TBL1XR1, C12orf57, C3, C6, NUCLEOLIN, C5, PLAC8

Column: ol6c03682_si_001.pdf-55-C11
Genes (11): POLR3G, POLR3F, PLAC8, MIEN1, NUCLEOLIN, CKLF, TBL1XR1, CD82, POLR3H, SUPT20H, BBS9

Column: ol6c03682_si_001.pdf-56-C14; ol6c03682_si_001.pdf-57-C17; ol6c03682_si_001.pdf-63-C15
Genes (8): POLR3H, TBL1XR1, CKLF, BBS9, POLR3F, CD82, POLR3G, NUCLEOLIN

Column: ol6c03682_si_001.pdf-56-C15
Genes (9): BBS9, POLR3G, CKLF, MIEN1, NUCLEOLIN, POLR3F, TBL1XR1, POLR3H, CD82

Column: ol6c03682_si_001.pdf-57-C1
Genes (8): SUPT20H, PLAC8, C3, C5, C2, C6, BBS9, C12orf57

Column: ol6c03682_si_001.pdf-57-N7
Genes (8): C4A, SUPT20H, C6, C2, C12orf57, PLAC8, C5, C3

Column: ol6c03682_si_001.pdf-59-C1
Genes (6): SUPT20H, C4A, C3, C2, C6, C12orf57

Column: ol6c03682_si_001.pdf-61-N5
Genes (12): BBS9, SUPT20H, NUCLEOLIN, C3, C6, C7, C4A, PLAC8, C12orf57, TBL1XR1, C2, C9

Column: ol6c03682_si_001.pdf-63-Br1
Genes (6): C9, C3, C6, C7, C2, C4A

Column: ol6c03682_si_001.pdf-63-C2
Genes (7): C12orf57, C9, SUPT20H, C3, C6, C4A, C7

Column: ol6c03682_si_001.pdf-64-N5
Genes (5): C2, C3, C7, C6, C4A

Column: ol6c03682_si_001.pdf-65-C34
Genes (7): C6, C3, C4A, C7, CD82, POLR3G, POLR3F

Column: ol6c03682_si_001.pdf-70-C3
Genes (12): C9, C5, NUCLEOLIN, C12orf57, C4A, TBL1XR1, SUPT20H, POLR3H, BBS9, C7, C6, PLAC8

Column: ol6c03682_si_001.pdf-76-N17
Genes (9): C4A, C5, SUPT20H, C2, C12orf57, PLAC8, C3, C9, C7

Column: ol6c03682_si_001.pdf-77-C8
Genes (7): C3, C4A, SUPT20H, C9, PLAC8, C6, C2

Column: ol6c03682_si_001.pdf-77-C11
Genes (8): C6, CKLF, C2, POLR3G, BBS9, C9, PLAC8, C7

Column: ol6c03682_si_001.pdf-79-C4
Genes (7): C9, C7, C12orf57, C5, PLAC8, SUPT20H, C6
